Paper: PMC10665556
Gene lists read by software from the paper's tables and supplementary files (Rummagene). Names were converted to human gene symbols, whatever the organism studied; row order is not kept.

Column: 41467_2023_43091_MOESM3_ESM.xls-bCell_DMGs-B_Cell_DMGs
Caption: For cohort **1**  Supplementary Data 1
Genes (44): AS3MT, CCSER2, ANKH, ALLC, CKB, CASP9, ADA2, CACNA2D4, ADAR, CHGA, ADAM29, MKRN2OS, ABR, CCL4L1, ARHGEF10, ATP8B3, COL13A1, CHLSN, CCNL1, C12orf75, ATP5MJ, C1orf35, STMP1, ANKS1B, MAPDA, CASQ2, FLACC1, CD96, CLTA, CCNDBP1, ASTN1, CES1, CEP44, C14orf39, CELF2, AMD1, C2orf76, QTGAL, ARHGEF5, CAMTA1, CLIC5, CHIA, CACNA1D, FAAP20

Column: 41467_2023_43091_MOESM3_ESM.xls-bCell_DMGs-Unnamed_1
Caption: For cohort **1**  Supplementary Data 1
Genes (47): DUS4L, GFRAL, FIP1L1, ELK3, EPB42, ELMOD1, DENND6B, FDFT1, COL22A1, HS6ST3, EML3, ADGRD1, GPR27, GSTM1, HOOK2, GNE, HOXA3, DTNA, EGLN3, EXOC3, GSTT1, ENTREP1, DNAJC16, HOPX, HDAC4, HLA-DQB1, DLK1, HLA-DRB1, CUL4B, ENTPD2, DCAKD, CTSB, EBF1, GSTM5, FTO, COL4A2, IL18R1, HELZ, COL9A2, HOXA5, COL5A3, FBXW8, CPXM2, EIF2B5, MUCL3, DUSP22, FCRL3

Column: 41467_2023_43091_MOESM3_ESM.xls-bCell_DMGs-Unnamed_2
Caption: For cohort **1**  Supplementary Data 1
Genes (50): KCNMA1, PRKG1, MYBPC1, IL33R, OR4A15, N4BP1, PAK1, NMNAT1, PDE9A, MCM9, PRF1, PCDHB6, KANK1, LIN7A, KDM4B, JPH3, NYAP2, NAALADL2, KCNN3, NXN, LMF1, MAP10, SANBR, PARD6G, MAP4K4, NHSL1, PLAC9, OR5W2, LDHC, IZUMO1, LCMT2, MYL5, PROZ, LIPA, MKRN2, IRAK1BP1, PACRG, MRPL28, JARID2, NRG3, MUC21, KCNA6, MYO1D, PALLD, PPIE, FAM234B, PI4K2B, MYT1L, MRI1, KIAA0319

Column: 41467_2023_43091_MOESM3_ESM.xls-bCell_DMGs-Unnamed_3
Caption: For cohort **1**  Supplementary Data 1
Genes (45): RGS14, SLC25A37, SND1, ZNF12, SETD9, SERINC5, SHC2, TMEM26, SRRT, SLC27A1, TMEM175, UPK3B, RCAN3, SERPINA5, ZNF772, TMEM278, THSD7A, SRRM3, ST6GALNAC3, SNX19, SLC1A4, RGS6, SLC25A44, RPF2, SUN1, RAE1, RAP1A, SSUH2, TDRD9, ZNF492, SELENOK, SLCO4A1, RNF39, SH3PXD2B, SYTL2, RERGL, XPNPEP1, SERPINA4, TANGO6, STON1-GTF2A1L, SPATC1L, SPAG11B, TENM2, TTC27, TRDN

Column: 41467_2023_43091_MOESM3_ESM.xls-tMem_DMGs-Memory_T_Cell_DMGs
Caption: For cohort **1**  Supplementary Data 1
Genes (42): ABHD16B, CASP10, AP3M2, ABHD17B, BAZ2B, CASP12, CACNG2, AS3MT, C2orf76, ATP8B3, ATG9A, ARSG, CACNA1D, ATP6V1A, AGO2, ANKRD33B, ACCS, ATE1, AMD1, ASZ1, BMI1, CCL4L1, C9orf85, C6orf58, ABCB6, CACNA1A, ANKS1B, ARHGEF4, ARHGEF5, BNIP3L, ANTXR1, ALLC, CAMTA1, ATXN1, VSIR, AMZ1, LCOR, CATSPERE, CHLSN, C15orf62, ACVR1, RMP64

Column: 41467_2023_43091_MOESM3_ESM.xls-tMem_DMGs-Unnamed_1
Caption: For cohort **1**  Supplementary Data 1
Genes (49): COL13A1, FGF1, DIS3L2, ECHDC1, TAFA2, EHD1, FANCA, CD247, COL5A3, COMMD3, DOP1B, CYSTM1, CDH4, CLN6, DOK3, DUS4L, DTX1, CR1, UTP4, CPXM2, DHRS7, EIF2AK4, ETS1, FYB1, DUSP22, CD180, F5, ELMOD1, EGR3, FTO, CD3D, CYTIP, CD3E, ADGRE3, DOCK10, FBXL16, CHIA, COMMD3-BMI1, EML6, CNST, FAM13A, CD3G, CLASP2, DPP4, CORO1B, DLK1, EXOC1, EVPL, FBLN5

Column: 41467_2023_43091_MOESM3_ESM.xls-tMem_DMGs-Unnamed_2
Caption: For cohort **1**  Supplementary Data 1
Genes (49): HDAC5, GSTA4, KDM4C, HLA-E, GNG7, HELZ, INPP5B, GALNT6, GSTT1, JPH3, GP1BA, HECA, GHITM, GHRL, IL21, IFITM1, KIAA0513, HPS3, GTF3A, HORMAD2, KRABD4, IL23R, HOXA4, GSTM5, KIAA0319, HDAC4, HOOK2, GPRIN3, VIRMA, JAM2, IFITM2, KCNQ1, HLA-DQB1, JSRP1, HMX2, HMBOX1, ITPR1, HLA-DRB1, JAK1, IL2, ITCH, HOXA3, HIF3A, HIVEP3, IFNG, HLA-DQB2, HOPX, ADGRD1, KLF12

Column: 41467_2023_43091_MOESM3_ESM.xls-tMem_DMGs-Unnamed_3
Caption: For cohort **1**  Supplementary Data 1
Genes (50): MCC, NKIRAS1, MRPL28, NHSL1, MTARC1, MYO5C, MYBPC1, MUCL1, LITAF, KRTAP12-3, MAPRE2, LIMCH1, MARCHF11, MSRA, L3MBTL3, LY86, MYO1D, NOL9, MPP7, MARCHF10, LCK, NOTCH1, MTAP, MRPL57, OXR1, MTRR, MYT1L, PALLD, NFRKB, KRTAP21-3, MPO, MFGE8, LMNB1, MARCHF6, METTL21C, PDZRN4, KYNU, MGAT4A, MCM9, LTA, LDHC, NXN, LMTK2, MYL5, MS4A6E, LIPF, NSRP1, LDLRAD4, LRRC28, MEOX1

Column: 41467_2023_43091_MOESM3_ESM.xls-tMem_DMGs-Unnamed_4
Caption: For cohort **1**  Supplementary Data 1
Genes (45): SH3BP5, PTPRCAP, PHACTR1, PHF20L1, SLC11A1, SIT1, PROZ, RSPH6A, PMP22, PECR, SKIDA1, SMG6, PNMA8A, RAP1A, RPL15, SIAH3, RIMS2, RPF2, RB1, SERPINA4, SLC7A6, PNOC, SLFN13, RAE1, SAMD13, RMI2, PLCH1, PPIP5K1, RALGAPA2, RTN4, RNF166, SH3PXD2B, RASA4B, PTPRE, SLC4A8, RAC1, SERPINA5, SKAP1, SFMBT2, RFX8, PIWIL1, SKA3, RAB11A, RNF39, SAMD11

Column: 41467_2023_43091_MOESM3_ESM.xls-tMem_DMGs-Unnamed_5
Caption: For cohort **1**  Supplementary Data 1
Genes (50): SYNE2, TUBA1C, SMYD3, SPRED2, PYM1, TAP1, SSUH2, SPATC1L, TMEM175, TNRC6B, TTC23, BLTP3A, SND1, SYNGAP1, SNTB2, STEAP1B, TTC27, TRPC4AP, SPAG11B, TSPEAR, USP39, SRSF1, TRRAP, TNNT3, TBL3, TMEM177, XKR6, TCIRG1, SYNE1, XPNPEP1, SPIRE2, UPK3B, SPAG1, STK39, TRAT1, TYRO3, WWOX, TRAPPC9, TACC2, TUBGCP3, SNX19, TRIM15, STK11IP, SPARCL1, TCF4, VMP1, UBE2E3, SYTL3, UCKL1, SOCS1

Column: 41467_2023_43091_MOESM3_ESM.xls-tMem_DMGs-Unnamed_6
Caption: For cohort **1**  Supplementary Data 1
Genes (9): YBEY, XYLT1, XRCC1, ZFP36L1, ZMAT4, ZPBP2, ZNF704, ZNF12, ZNF831

Column: 41467_2023_43091_MOESM3_ESM.xls-tNai_DMGs-Naïve_T_Cell_DMGs
Caption: For cohort **1**  Supplementary Data 1
Genes (43): DDX10, COX19, COL5A3, AGBL1, C1orf105, DLK1, CHLSN, CCNDBP1, ADARB2, ATP5MJ, CYSTM1, ADAMTS4, CACNA1A, ATP9A, CLIC5, CDH23, PGGHG, AKR7A2, C2orf76, CCN1, ELK3, CHIA, CPXM2, DUSP22, CCL4L1, ALLC, BABAM2, CD83, EDAR, ARHGEF5, ATP8B3, ARHGAP33, CAMTA1, CES1, DUS4L, AMD1, DDAH1, CEACAM3, ADAP1, CCL25, CACNA2D4, CDH13, CA6

Column: 41467_2023_43091_MOESM3_ESM.xls-tNai_DMGs-Unnamed_1
Caption: For cohort **1**  Supplementary Data 1
Genes (49): NDUFC2-KCTD14, HIF3A, MFGE8, MRI1, HOOK2, ORMDL3, GSTM5, MCM9, NR2F1, LRRN3, HLA-DRB1, FTO, FOXP1, NHSL1, JPH3, GTF3A, ITGA6, HECW2, MYBPC1, HVCN1, FDFT1, GSTT1, EPB42, MYL5, FBXL16, GDF7, MAD1L1, MATN4, ICAM5, HDAC4, FBN1, IMMP2L, IZUMO1, FGF7, HLA-DQB1, ELMOD1, HOXA4, ERH, NOL9, HOXA3, GNG7, MRPL28, HLA-DQB2, KLF12, HOXA5, MYT1L, FAM234B, METTL21C, NXN

Column: 41467_2023_43091_MOESM3_ESM.xls-tNai_DMGs-Unnamed_2
Caption: For cohort **1**  Supplementary Data 1
Genes (48): TMEM247, PALLD, SNX19, SLC7A2, RAE1, SLC39A9, PYCR3, SRRT, RANBP17, SIAH3, MTCL3, SH3PXD2B, SERPINA4, RPN1, TNFRSF6B, SERPINA5, THRSP, SMYD3, SLCO1C1, TMEM184A, PIPOX, RPF2, TMEM175, RBFOX1, PIWIL1, PITX1, SUN1, SPATC1L, STPG1, TRAPPC9, TRPS1, SSUH2, SLC66A1, SLC1A4, SPIRE2, SFMBT2, SND1, RECK, TMEM177, PARM1, TMEM278, PPIE, PROZ, SPAG11B, RNF39, THSD7A, PACRG, TDRD9

Column: 41467_2023_43091_MOESM3_ESM.xls-tNai_DMGs-Unnamed_3
Caption: For cohort **1**  Supplementary Data 1
Genes (14): XPNPEP1, UST, XYLT1, ZNF385A, TYRO3, ZFYVE28, UBE2E3, YBEY, TSHZ2, ZMAT4, ZNF12, TUSC1, UPK3B, ZNF772

Column: 41467_2023_43091_MOESM4_ESM.xls-formatted-Unnamed_4; 41467_2023_43091_MOESM4_ESM.xls-rfClass_dmlDmgData_df-DMG
Caption: distinguish between anti-CCP3(−), At-Risk and Early RA participants. Pooled samples from cohorts 1 and **2**  Supplementary Data 2
Genes (48): HOPX, KCNMA1, MYL5, RNF39, PPIE, COL13A1, SMYD3, CHLSN, CLIC5, GTF3A, XPNPEP1, SSUH2, ZMAT4, TMEM184A, MRPL28, CDH4, TCIRG1, HOXA5, COL5A3, TRAPPC9, NXN, N4BP1, PROZ, ANKS1B, RAP1A, DDX10, INPP5B, IRAK1BP1, SELENOK, THSD7A, HOOK2, CACNA2D4, CES1, ARHGEF5, SND1, SLC25A37, PIWIL1, CCL4L1, CHGA, ADAR, TTC27, IFNG, EPB42, ENTPD2, HOXA3, MCM9, AMD1, CCN1
